Paper: PMC7419019
Source: Rummagene, which extracts columns of genes from supplementary tables. Genes are given as human symbols even where the study used another organism, and not in the table's order.

Column: CAS-111-2760-s001.docx-0-Origin_protein
Caption: advanced mTNBC patients (registration number: UMIN000014616). Details of the protocol are given in Document **S1**  Table S1  Click here for additional data file
Genes (7): NELFA ABCC3 FOLH1 HNRNPL SART3 LCK UBE2V1
